Paper: PMC12492633
Source: Rummagene, which extracts columns of genes from supplementary tables. Genes are given as human symbols even where the study used another organism, and not in the table's order.

Column: 12943_2025_2464_MOESM1_ESM.xlsx-proteinGroups-Gene_names
Genes (121): HOOK2, ZNF804A, MICAL2, WDR74, CCT8, GLG1, RBBP8NL, CPNE3, TUB, TCOF1, RBM42, VOPP1, PTBP1, KIF5A, USP39, RBX1, LARP1, SF3B3, SF3A3, NPY1R, VANGL2, OSBPL2, PARS2, MED14, RPL8, RAD50, FLII, GNAI1, PDS5A, RBM25, CCDC47, SLIT2, COPA, DBN1, TOP1, VANGL1, RPS14, MYH10, S100A8, PRP4K, CCT6A, TJP2, DHX9, DDX46, YY1, DKC1, DSG1, ARPC2, ZNF507, SRRM1, RPS3, IRAK1, DHX8, MYH15, CCDC86, KTN1, KNOP1, ATOH8, NIPSNAP2, TCERG1, NOP53, DCC, MTX1, RBBP6, FANCE, TAF3, MYH9, RPS6, SLTM, MYO1C, LBR, NDUFAF3, MACF1, BCLAF1, AP3D1, GOLGA2, MYBBP1A, RPS3A, XRN1, HSPD1, RPL18, RPS23, THOC2, SEC22A, NEGR1, GZMB, SSR1, CTR9, SAMD4B, U2SURP, S100A9, BMP2K, SLC25A5, U2AF2, TAF2, GNL3, UPF3B, AGTPBP1, RACK1, NARS1, FTH1, INSYN2A, INTS3, FMNL2, VARS1, PUF60, CCT7, LRRFIP1, IRS4, ANKRD28, SF3B1, DCD, EIF5B, MBD3, GPATCH4, CCAR1, RRP12, RXFP1, TCP1, JUP, PRPF31
